Gene lists read by software from the paper's tables and supplementary files (Rummagene). Names were converted to human gene symbols, whatever the organism studied; row order is not kept.

Genes (29): ANOS1, BMERB1, CACNA1D, CDC42EP3, CFDP1, CHEK2, CIRSR, CTBP2, DAO, DBR1, DEF6, FASTKD2, FCER1A, HRH3, KANSL2, KHDC4, LZTFL1, METTL13, PARL, PNOC, PTPRCAP, RBM4B, RHOG, SELENBP1, TCERG1, TCL1A, TSPYL1, VNN1, ZCCHC8
Column: fendo-12-712513.nxml--Gene
Caption: software package, and 30 potential prognosis-related genes were screened out (p value < 0.05; **Table 2**)  A total of 30 potential prognosis-related genes were screened by univariate analysisANOS1BMERB1CACNA1DCDC42EP3CFDP1CHEK2CIR1CTBP2DAODBR1DEF6EEF1AKNMTFASTKD2FCER1AHRH3KANSL2KHDC4LZTFL1PARLPNOCPTPRCAPRBM4BRHOGSELENBP1TCERG1TCL1ATP73-AS1TSPYL1VNN1ZCCHC8

Paper: PMC8458964
